Paper: PMC2892081
Gene lists read by software from the paper's tables and supplementary files (Rummagene). Names were converted to human gene symbols, whatever the organism studied; row order is not kept.

Column: CCR-6-91.nxml--Gene
Caption: **3**  Non-Syndromic CHD Resulting from Single Gene DefectsNKX2.5GATA4MYH6BMPR2CRELD1, ALK2NOTCH1PROSIT-240
Genes (5): BMPR2, GATA4, MYH6, NKX2-5, NOTCH1
